Paper: PMC2556695
Source: Rummagene, which extracts columns of genes from supplementary tables. Genes are given as human symbols even where the study used another organism, and not in the table's order.

Column: 1476-4598-7-66.nxml--GeneName
Caption: processes converged into the main down-regulated process, that was cell cycle (GO:0007049). In Table **3**  List of genes belonging to some of the most significantly down-regulated GO categories as resulted by GoMiner Hightroughput analysisDBTRGMCM7CDC45LRRM2MCM3KPNA2FEN1UHRF1DTYMKRRM1TYMSMCM2
Genes (29): ADK BIRC5 CCNA2 CDC45 CDCA5 DTYMK FEN1 H2AZ1 ID1 KIF2C KPNA2 LOXL2 MCM2 MCM3 MCM7 NUSAP1 PBK PCLAF PHLDA2 PRC1 RRM1 RRM2 SPOCK1 STMN1 TYMS UBE2C UBE2T UHRF1 ZWINT

Column: 1476-4598-7-66.nxml--Cell_Cycle
Genes (40): BARD1 BIRC5 BUB1 CCNA2 CCNB1 CCNB2 CCNE2 CDC45 CDC6 CDKN2D CDKN3 CKS1B CKS2 DLG1 DTYMK EXT1 KIF23 KPNA2 MAD2L1 MCM2 MCM3 MCM6 MCM7 MKI67 MNAT1 MSH2 NOTCH2 PBK PKMYT1 PRC1 RAD54B RB1 SMC2 STMN1 TFDP1 TOPBP1 TTK UBE2C UHRF1 ZWINT

Column: 1476-4598-7-66.nxml--DNA_metabolism
Genes (14): BIRC5 CCNA2 CDC45 DTYMK KPNA2 MCM2 MCM3 MCM7 PBK PRC1 STMN1 UBE2C UHRF1 ZWINT

Column: 1476-4598-7-66.nxml--M-Phase
Genes (16): BUB1 CCNA2 CCNB1 CCNB2 CDC6 KIF23 KPNA2 MAD2L1 PBK PKMYT1 PRC1 RAD54B SMC2 STMN1 TTK UBE2C

Column: 1476-4598-7-66.nxml--Unnamed_3
Genes (6): CCNA2 KPNA2 PBK PRC1 STMN1 UBE2C

Column: 1476-4598-7-66.nxml--Unnamed_4
Genes (30): CDC45 CDC6 DTYMK EZH2 FEN1 HMGB1 HMGB2 KPNA2 MCM2 MCM3 MCM6 MCM7 MID1 MNAT1 MSH2 NFIB NT5E POT1 PRIM2 PRKDC RAD54B RFC3 RFC5 RRM1 RRM2 TOP2A TOPBP1 TYMS UHRF1 USP1

Column: 1476-4598-7-66.nxml--Unnamed_5
Genes (11): CDC45 DTYMK FEN1 KPNA2 MCM2 MCM3 MCM7 RRM1 RRM2 TYMS UHRF1

Column: 1476-4598-7-66-S1.xls-U87_dataset-U87_dataset_list_of_significantly_p_0_01_up-_and_down-regulated_genes_The_data_were_ordered_on_the_base_of_the_PVal_FDR_Adjusted_column
Caption: lists of differentially expressed genes were numerically completely different. Applying a p-value threshold of 0.0**1**  Additional file 1U87_datasets of differentially expressed genes. File contain the complete list of differentially expressed genes identified by MAANOVA  Click here for file
Genes (1901): AADAT AARS1 ABCA4 ABCB6 ABCD1 ABCE1 ABI1 ACAD8 ACAT1 ACOT13 ACOT7 ACOT9 ACOX1 ACOX2 ACP1 ACSL4 ACTA2 ACTL6A ACTN1 ACTN3 ACTN4 ACTR10 ACTR2 ACTR3 ACVR1 ACYP1 ADA ADAM12 ADAM8 ADAM9 ADAMDEC1 ADAMTS1 ADCY3 ADCY8 ADK ADNP ADRM1 ADSL ADSS2 AGAP4 AGFG1 AGO1 AGTRAP AHCY AHR AIFM1 AIM2 AIMP2 AK1 AKR1A1 AKR1B10 AKR1C2 ALCAM ALDH1A3 ALDOC ALG13 ALG3 AMACR AMPD2 AMPH ANAPC11 ANGPT1 ANKH ANKRA2 ANLN ANXA1 ANXA2 ANXA7 ANXA8 AP1S2 AP2A2 AP2B1 AP3B1 AP4B1 APBB3 APEH APLP2 APOBEC3B APOL3 APRT AREG ARFGAP1 ARHGAP10 ARHGAP11A ARHGAP18 ARHGDIB ARHGEF12 ARHGEF5 ARID4B ARL1 ARMCX1 ARMCX2 ARMCX3 ARPC2 ARPC3 ARRDC2 ARTN ASAP1 ASNS ASPH ASS1 ATF2 ATF6 ATG12 ATG3 ATG5 ATG7 ATIC ATN1 ATOX1 ATP1B1 ATP2B1 ATP2C1 ATP5MF ATP6AP1 ATP6AP2 ATP6V0A2 ATP6V0B ATP6V0C ATP6V0D1 ATP6V1C1 ATP6V1E2 ATP6V1F ATP6V1G1 ATP6V1H ATR ATXN10 ATXN3 AURKA AVPI1 AXL AZIN1 B2M B3GNT6 B4GALT2 B4GALT6 BAALC BABAM2 BAG1 BAG2 BAIAP2 BAMBI BANP BARD1 BATF3 BAZ1B BBS2 BBS4 BBX BCAS2 BDNF BET1 BEX1 BEX2 BHLHE41 BIRC2 BIRC5 BLK BLMH BLOC1S1 BMAL1 BNIP2 BNIP3 BNIP3L BOP1 BRD7 BRMS1 BTBD1 BTBD3 BTG1 BTG2 BTN2A2 BTN3A2 BUB1 BUB3 BZW2 C11orf68 C1GALT1C1 C1R C1S C3 C5orf15 CA7 CA9 CAB39 CADPS CALCOCO2 CALM1 CALR CALU CAMK2D CAMLG CANX CAP2 CAPN2 CAPN7 CAPRIN1 CAPZA1 CAPZB CARD9 CASP1 CASP3 CASP7 CASP8AP2 CASP9 CAST CAT CAV1 CBFB CBLB CBR1 CBR3 CCDC47 CCL26 CCN1 CCN2 CCNA2 CCNB1 CCNB2 CCND1 CCNDBP1 CCNE1 CCNE2 CCNG2 CCPG1 CCRL2 CCS CCT2 CCT6A CD164 CD244 CD44 CD58 CD59 CD82 CD99 CD99L2 CDC123 CDC25B CDC27 CDC37L1 CDC45 CDC5L CDC6 CDCA7 CDH13 CDH4 CDK7 CDKN1A CDKN2D CDKN3 CDS1 CEBPD CEBPG CELF1 CENPC CENPK CENPN CEP15 CEP170 CEP250 CEP350 CERS2 CERT1 CFAP263 CFAP298 CFDP1 CFLAR CHAF1A CHAF1B CHD1 CHD4 CHI3L2 CHIC2 CHMP1B CHMP5 CHN1 CHRNA9 CHST1 CHST11 CIAO1 CIB1 CINP CITED2 CKAP4 CKLF CKS1B CKS2 CLCC1 CLDND1 CLEC2B CLGN CLIC4 CLIP1 CLIP2 CLIP3 CLK1 CLK2 CLN5 CLNS1A CLP1 CLTC CMAS CMC2 CNIH4 CNN3 CNOT2 CNOT8 CNP CNPY2 COG5 COL13A1 COL16A1 COL1A2 COL6A1 COL6A3 COL8A1 COMMD10 COMMD3 COMMD5 COP1 COPA COPB1 COPB2 COPE COPS4 COQ7 COQ8A CORO1C CORO2B COX6B1 COX7A2 COX7C COXFA4 CPE CPS1 CPSF3 CREB3L1 CREBZF CREG1 CRIM1 CRIPT CRNKL1 CRYAB CRYM CRYZ CSE1L CSNK1A1 CSNK1E CSRP1 CSRP2 CSTF2T CTBP2 CTDSP1 CTDSPL2 CTNNA1 CTNNAL1 CTNNB1 CTPS1 CTSA CTSB CTSF CTSK CTSV CUL5 CWC27 CXCL8 CYB561 CYB5A CYFIP1 CYFIP2 CYP1B1 CYP26B1 CYTH1 DAAM1 DARS1 DAZAP1 DBI DCAF6 DCBLD2 DCK DCLRE1A DCTN4 DCUN1D1 DDB2 DDI2 DDIT3 DDR1 DDR2 DDX10 DDX18 DDX20 DDX27 DDX28 DDX39A DDX3X DDX5 DDX50 DECR1 DECR2 DEGS1 DEK DENND1A DERL2 DGKA DGKD DGKG DHRS2 DHX15 DHX32 DHX36 DHX8 DIAPH3 DIRAS3 DIS3 DKC1 DKK1 DLC1 DLD DLG1 DLG2 DLL1 DLX2 DNAJA1 DNAJA2 DNAJB11 DNAJB4 DNAJB5 DNAJC1 DNAJC15 DNASE2 DNM1 DNPEP DOCK1 DPF2 DPM1 DPM3 DPP7 DPYD DPYSL2 DPYSL3 DPYSL4 DROSHA DSE DSTN DTD1 DTWD1 DTYMK DUSP1 DUSP10 DUSP11 DUSP12 DUSP14 DUSP5 DUSP6 DUT DVL1 DYNLL1 DYRK1A DYRK3 E2F5 E2F6 EBNA1BP2 EBP ECH1 ECI1 EDC4 EDEM2 EDIL3 EDN2 EED EGLN1 EGR1 EGR2 EGR3 EHHADH EHMT1 EID1 EIF2AK3 EIF2B2 EIF2S1 EIF2S2 EIF2S3 EIF3A EIF3C EIF3H EIF3M EIF4A2 EIF4E EIF4EBP3 EIF4G2 EIF4G3 EIF5B ELAC1 ELK3 ELL ELL2 ELOVL4 ELOVL5 ELP2 EMG1 EML1 EMP1 EMP2 ENPP2 ENY2 EP300 EPAS1 EPB41L4B EPHB2 EPN2 EPRS1 EPS8 ERBIN ERCC1 ERCC5 EREG ERLIN1 ERRFI1 ESM1 ETAA1 ETFA ETV1 EXO1 EXOC4 EXOSC10 EXOSC3 EXT1 EXTL2 EZH2 F3 FABP5 FAIM FAM114A2 FAM120A FAM156A FAM3C FAM53C FAP FARP1 FARSB FBL FBN1 FBXL3 FBXL5 FBXO3 FBXO30 FBXO32 FBXO5 FBXO9 FBXW11 FDXR FEM1A FEN1 FGF1 FGF5 FHL2 FIBP FICD FIGNL1 FJX1 FLNC FLOT2 FMR1 FN1 FOS FOSL2 FOXC2 FOXD1 FOXM1 FOXN2 FRG1 FSTL1 FTL FUBP1 FUCA1 FUT8 FXR1 FXYD5 FYCO1 FZD2 FZD4 FZD6 FZD7 G0S2 GAA GABARAPL1 GABARAPL2 GADD45A GALNT1 GALNT2 GALNT6 GALNT7 GALR3 GAMT GART GATM GBA1 GBE1 GBF1 GBP1 GCLC GCLM GDF15 GDI1 GEM GFM1 GFM2 GFPT2 GGH GGNBP2 GHDC GHITM GID8 GLA GLG1 GLI3 GLIPR1 GLMN GLRX GLRX2 GLT8D1 GMDS GMPPA GMPS GNAI1 GNAQ GNAS GNB1 GNG10 GNG11 GNL3 GNPDA2 GNRH1 GOLGA1 GOLGA3 GOLGA4 GOLGA5 GOLGB1 GOLPH3 GON7 GOPC GOSR1 GPBP1L1 GPC6 GPER1 GPI GPNMB GPR108 GPR183 GPR35 GPR45 GPT GPX1 GRB10 GRB14 GRIPAP1 GRN GRSF1 GSE1 GSN GSPT2 GSS GSTA4 GSTO1 GSTP1 GSTT1 GSTT2 GTF2B GTF2E2 GTF2F2 GTF2H1 GTF2I GTF3C3 GTPBP4 GTSE1 GUCA2B GYS1 H1-0 H1-1 H1-10 H1-2 H1-4 H1-5 H2AC11 H2AC15 H2AC16 H2AC17 H2AC18 H2AC4 H2AC6 H2AC8 H2AX H2AZ1 H2AZ2 H2BC11 H2BC12L H2BC13 H2BC14 H2BC15 H2BC17 H2BC3 H2BC5 HACL1 HACL2 HADHB HARS2 HBP1 HBS1L HCFC2 HCRTR1 HDGF HDHD5 HDLBP HELQ HEMK2 HERC1 HERC2 HERC3 HERPUD1 HES1 HEXB HIF1A HINT1 HIPK2 HIRA HK1 HLA-A HLA-DMB HLA-DRA HLTF HM13 HMGA1 HMGB1 HMGB2 HMGB3 HMGCR HMGN2 HMGN5 HNMT HNRNPA3 HNRNPC HNRNPD HNRNPDL HNRNPF HNRNPH1 HNRNPH3 HNRNPL HNRNPM HNRNPR HNRNPU HOMER1 HOXD8 HPCA HPCAL1 HPRT1 HPS1 HPS5 HS3ST3A1 HSBP1 HSF2 HSPA13 HSPA2 HSPA4L HSPA5 HSPB1 HTATSF1 HTRA1 HYOU1 HYPK IARS1 ID1 ID2 ID3 ID4 IDH1 IDI1 IDI2 IDS IER2 IER3 IER3IP1 IFI16 IFI30 IFI44 IFIT1 IFIT2 IFIT5 IFITM2 IFITM3 IFRD1 IFRD2 IFT57 IGF2BP2 IGF2BP3 IGFBP1 IGFBP3 IGFBP7 IK IL1B IL1RN IL2RB IL6 IMMP2L IMMT IMP3 ING2 INPP1 INPP4B INSIG1 IP6K2 IPO13 IPO5 IPO7 IQGAP1 IRF2 IRF9 ISG15 ITGA2 ITGA3 ITGA5 ITGB1 ITGB1BP1 ITGB3BP ITGB5 ITGBL1 ITPR1 ITPR2 ITPR3 ITPRID2 IVNS1ABP JKAMP JRKL KATNA1 KCMF1 KCNMA1 KCNN4 KCTD10 KDM3A KDM3B KDM5A KDM5B KDM6A KHDRBS1 KHSRP KIAA0753 KIF13A KIF13B KIF1B KIF20A KIF22 KIF23 KIF2A KIF2C KLF10 KLF2 KLF4 KLF5 KLF6 KLHDC2 KLHL2 KNTC1 KPNA1 KPNA2 KRT13 KRT15 KRT17 KRT18 KRT34 KRT35 KRTAP1-5 KTN1 KYNU LAGE3 LAMA4 LAMB2 LAMB3 LAMC1 LAMTOR3 LAMTOR5 LARGE1 LARP7 LARS1 LBR LCMT1 LEPROTL1 LGALS3 LGALS3BP LGALS8 LGMN LGR4 LHX2 LIF LIG4 LIMK1 LIMK2 LIN7B LMO2 LOX LOXL1 LOXL2 LPXN LRP8 LRPPRC LRRC1 LRRC4 LSM3 LTA4H LTBP1 LUC7L3 LUM LXN LYRM4 MAB21L1 MACF1 MACROH2A1 MAD2L1 MAGED1 MAGEF1 MAGEH1 MALT1 MAN2A1 MAN2A2 MANBAL MAP1A MAP2K1 MAP2K3 MAP2K4 MAP3K12 MAP4 MAP4K4 MAP4K5 MAPK10 MAPK11 MAPK6 MARCHF6 MARCHF7 MARCKSL1 MARF1 MAST2 MATR3 MBD1 MBD2 MBD4 MBIP MBNL2 MCAM MCL1 MCM2 MCM3 MCM5 MCM6 MCM7 MDH1 MDH2 MED17 MED21 MED4 MED7 MELK MESD MEST METAP1 METTL1 METTL9 MFAP1 MGARP MGAT1 MGLL MID1 MIF MIMS2 MINPP1 MIS18A MKI67 MKLN1 MKNK1 MKRN1 MLF1 MLF2 MLLT11 MLPH MMP1 MNAT1 MOB4 MORF4L1 MPLKIP MPP4 MPPE1 MPST MRPL13 MRPL16 MRPL17 MRPL19 MRPL22 MRPL24 MRPL30 MRPL32 MRPL39 MRPL40 MRPL50 MRPL58 MRPS2 MRPS27 MRPS28 MRPS6 MRS2 MSH2 MSH3 MSH6 MSL3 MSN MSRA MSX1 MT1E MT1F MT1X MT4 MTA1 MTCH2 MTERF1 MTHFD1 MTRES1 MTREX MUS81 MVP MXI1 MYC MYH3 MYH9 MYL6B MYNN MYO10 MYO1E MYO5A MYOF MYOZ2 N4BP1 NAE1 NAF1 NAMPT NAP1L1 NAP1L3 NARS1 NASP NAT1 NAV2 NBEA NBR1 NCBP1 NCKAP1 NCOA1 NCOA6 NCOR1 NCOR2 NCR1 NDC80 NDE1 NDN NDRG1 NDUFA13 NDUFA2 NDUFA5 NDUFA8 NDUFB2 NDUFB9 NDUFS1 NDUFS3 NDUFS4 NDUFS5 NEDD4L NEU1 NEUROG3 NFE2L2 NFIB NFIL3 NFKB1 NFKBIE NFYB NIBAN1 NIF3L1 NIFK NINJ1 NIP7 NIPBL NKIRAS1 NKRF NKTR NLRP1 NMB NME2 NME7 NMI NMT1 NMT2 NMU NOC3L NOP16 NOP56 NOTCH2 NPAS2 NPC1 NPC2 NPEPPS NPLOC4 NPM1 NPY1R NR0B1 NR2F1 NR2F2 NR3C1 NRDC NRGN NRIP1 NRIP3 NRP1 NSD2 NSMCE3 NT5C3A NT5E NTS NUDCD1 NUDT1 NUDT5 NUF2 NUMB NUP107 NUP133 NUP155 NUP62 NUP88 NUSAP1 NXF1 NXT1 OAT OAZ2 ODC1 OGA OGG1 OLA1 OLFML3 OPA1 OPN3 OPTN ORC3 ORC4 ORC5 ORC6 ORMDL2 OS9 OSBPL11 OSBPL6 OSBPL9 OSER1 OSTF1 OXA1L OXCT1 OXR1 P2RX2 P4HA2 PABPC1 PABPC3 PAFAH1B1 PAICS PAIP1 PAIP2 PALMD PALS1 PAM PAPPA PARD6G PARG PARP1 PARVA PAX8 PAXBP1 PBK PBX3 PCBP4 PCDH17 PCDH9 PCDHB11 PCDHB2 PCGF6 PCLAF PCM1 PCNA PCNT PCOLCE PCOLCE2 PCSK5 PDCD10 PDCD2 PDCD4 PDCD6 PDCD6IP PDE4B PDE4D PDE4DIP PDGFC PDIA4 PDK2 PDK4 PDLIM1 PDP1 PDRG1 PDX1 PECR PEG10 PELO PEX1 PEX11B PEX14 PEX3 PFDN2 PFKP PFN2 PGK1 PGLS PGM3 PHF3 PHGDH PHIP PHKB PHLDA2 PHTF1 PHYH PI4K2A PIAS3 PIBF1 PIGC PIGH PIGK PIGP PIK3CB PIK3R3 PIK3R4 PISD PJA1 PKIB PKLR PKMYT1 PKP4 PLAA PLAU PLCE1 PLEC PLIN3 PLK1 PLOD2 PLRG1 PLTP PMAIP1 PMM2 PMPCB PMS2 PNMA1 PNN PNRC1 PODXL POGLUT1 POLA1 POLD2 POLD4 POLI POLR2B POLR2D POLR2H POLR2I POLR2K POLR3C POLR3K POLRMT PON2 POP4 POT1 PPA2 PPARG PPDPF PPFIBP1 PPIC PPIF PPIH PPIL3 PPM1A PPM1D PPM1G PPP1CC PPP1R12A PPP1R16A PPP1R2 PPP2R1B PPP2R3A PPP2R5A PPP2R5E PPP3CA PPP3CC PPP6C PRAF2 PRB1 PRC1 PRCC PRDM10 PRDX4 PRDX5 PRDX6 PREP PRIM1 PRIM2 PRKAA2 PRKAB1 PRKAG2 PRKAR1A PRKCI PRKDC PRKG1 PRMT6 PROCR PRORP PROS1 PRPS2 PRPSAP2 PRRC2B PRSS1 PRSS2 PRTFDC1 PSMA1 PSMA3 PSMA4 PSMB1 PSMB4 PSMB7 PSMC1 PSMC2 PSMC3IP PSMC4 PSMC6 PSMD1 PSMD12 PSMD14 PSME2 PSME3IP1 PSMG1 PSMG2 PSRC1 PTDSS1 PTEN PTGES2 PTGES3 PTK2 PTPN12 PTPRA PTPRE PTPRG PTPRK PTPRM PTPRN2 PTS PTTG1 PTTG1IP PTTG2 PTX3 PUM1 PUM2 PUM3 PUS1 PWP1 PXMP2 QPCT QSOX1 R3HDM1 RAB10 RAB11A RAB14 RAB18 RAB1A RAB27B RAB31 RAB3GAP1 RABEP1 RABGGTB RACGAP1 RAD21 RAD23B RAD50 RAD51AP1 RAD54B RAD54L RAI14 RALA RAN RANBP2 RAP1B RAP1GDS1 RAPGEF2 RAPGEF6 RARB RARS1 RASA1 RASAL2 RB1 RBBP8 RBFOX2 RBM14 RBM15 RBM3 RBM39 RBM4 RBM5 RBM7 RBM8A RBMS1 RBMX RBPMS RBX1 RCN2 RDH11 RECQL REPIN1 REPS1 REV3L RFC1 RFC3 RFC4 RFC5 RGL1 RGPD8 RGS17 RGS2 RGS20 RGS3 RGS4 RHBDD2 RHEB RHOC RHOD RHOG RIDA RILP RNASE4 RNASEH2A RND3 RNF103 RNF112 RNF20 RNF25 RNF26 RNF6 RNF7 RNGTT ROMO1 RPA1 RPA2 RPL10A RPL15 RPL17 RPL22 RPL28 RPL3 RPL9 RPN2 RPP30 RPP40 RPS27L RPS6KB1 RRAD RRAGA RRAGC RRAS2 RRM1 RRM2 RRS1 RSL24D1 RSU1 RTN4 RTN4IP1 RXYLT1 RYK S100A11 S100A14 S100A3 S100A9 SAC3D1 SAE1 SALL1 SAP30 SAT1 SATB1 SAXO6 SC5D SCAF11 SCAMP3 SCG5 SCGB3A1 SCHIP1 SCML1 SCP2 SCPEP1 SDF4 SDHD SEC23IP SEC24B SEC24D SEC31B SECISBP2 SELENOF SELENOM SEMA3C SEMA5A SENP2 SEPHS2 SEPTIN7 SERF1A SERPINA1 SERPINB1 SERPINB2 SERPINB7 SERPINE2 SERPINI1 SERTAD1 SESN1 SETMAR SF1 SF3B1 SF3B3 SFTPC SGCE SGSH SH3BGRL3 SH3GLB1 SHB SHMT2 SHOC2 SHOX2 SIGMAR1 SIRPA SIRT1 SKAP2 SKIL SLBP SLC16A1 SLC16A2 SLC16A6 SLC18B1 SLC19A2 SLC1A1 SLC20A1 SLC22A5 SLC24A1 SLC25A12 SLC25A13 SLC25A14 SLC25A4 SLC2A1 SLC2A4RG SLC30A1 SLC30A5 SLC30A9 SLC31A2 SLC35A1 SLC44A1 SLC4A1AP SLC67A1 SLC9A7 SLIT2 SLU7 SMAD2 SMARCA4 SMARCA5 SMARCAL1 SMARCC1 SMARCC2 SMC2 SMC3 SMOX SMS SMTN SNAI1 SNAPC2 SNRPA SNRPA1 SNRPG SNUPN SNW1 SNX4 SNX5 SNX6 SNX7 SNX9 SOCS3 SOCS5 SOCS6 SORBS2 SOX9 SPAG1 SPAG4 SPARC SPATA2 SPATA7 SPC25 SPDEF SPEN SPG7 SPHK1 SPIRE1 SPOCK1 SPP1 SPR SPRR2A SPRY2 SPTAN1 SPTBN1 SPTLC1 SPTLC3 SQLE SQOR SREBF1 SRI SRM SRP14 SRP19 SRP9 SRPX SRSF10 SRSF11 SRSF2 SRSF3 SRSF7 SRSF9 SS18L2 SSB ST3GAL4 ST3GAL6 STAM STAMBP STAT1 STAT3 STAU1 STIM1 STK24 STK39 STMN1 STX1A STX3 STX5 STXBP3 SUCO SUGCT SUMO1 SUMO3 SUPT5H SUPT7L SUZ12 SVEP1 SVIL SYNC SYPL1 TAB2 TACC3 TADA1 TAF1A TAF1C TAF7 TAF9 TAP1 TARDBP TARS1 TASOR TATDN1 TAX1BP1 TBC1D2 TBCC TBCE TBK1 TBL1X TBL1Y TBX2 TCEA2 TCEAL1 TCEAL2 TCERG1 TCF4 TCF7 TCF7L2 TDG TDP2 TEAD1 TECR TFAM TFB2M TFDP1 TFG TFPI TFRC TGDS TGFBI TGFBR2 THAP12 THBS2 THEMIS2 TIGAR TIMELESS TIMM13 TIMM17A TIMP1 TIMP3 TIMP4 TK1 TKT TLNRD1 TLR3 TM2D3 TM4SF1 TM9SF2 TMED2 TMEFF1 TMEM126B TMEM138 TMEM14C TMEM165 TMEM184B TMEM205 TMEM54 TMEM59 TMF1 TMLHE TMPO TMPRSS15 TMTC1 TNC TNFAIP1 TNFAIP6 TNFRSF10C TNFRSF14 TNFRSF1A TOMM20 TOMM40 TOP1 TOP2A TOP2B TOPBP1 TOPORS TOR1B TP53 TP53BP1 TP53BP2 TPBG TPD52 TPR TPST1 TPX2 TRADD TRAF4 TRAF6 TRAK2 TRAPPC2 TRAPPC8 TREX1 TRIAP1 TRIB1 TRIB3 TRIM13 TRIM21 TRIM22 TRIM24 TRIM28 TRIM32 TRIM33 TRIM44 TRIM68 TRIO TRIP11 TRIP12 TRIP13 TRIP4 TRIP6 TRIT1 TRPC4AP TRRAP TSFM TSG101 TSPAN12 TSPAN5 TST TTC3 TTK TUBA1A TUBB TUBB6 TULP3 TWF1 TXNIP TYMS UAP1 UBA1 UBA2 UBA3 UBE2A UBE2B UBE2C UBE2D2 UBE2D3 UBE2E3 UBE2T UBE3A UBE4A UBL5 UBQLN1 UBR5 UCHL1 UCN UFL1 UGGT2 UGP2 UHRF1 ULBP2 UNG UPF3A UPF3B UQCR11 UQCRFS1 UROD USO1 USP1 USP10 USP11 USP13 USP16 USP32 USP6 USP8 USP9X UTP14A UXS1 VAT1 VBP1 VCAN VCL VEZT VGLL1 VMP1 VPS28 WAC WARS1 WBP11 WDR1 WDR11 WDR6 WDR7 WNK1 WNT5A WNT5B WSB1 WTAP WWP1 WWP2 XPO1 XPOT XRCC5 YAP1 YBX3 YEATS4 YWHAE YWHAQ YWHAZ ZBTB11 ZBTB20 ZC3H15 ZDHHC2 ZEB2 ZFAND5 ZFP36L2 ZFP37 ZFP91 ZFYVE1 ZIC2 ZMYM2 ZMYND8 ZNF10 ZNF12 ZNF133 ZNF146 ZNF148 ZNF207 ZNF217 ZNF22 ZNF224 ZNF225 ZNF230 ZNF274 ZNF337 ZNF346 ZNF35 ZNF443 ZNF45 ZNF638 ZNF787 ZNF84 ZNF91 ZNHIT3 ZWINT

Column: 1476-4598-7-66-S2.xls-DBTRG_dataset-DBTRG_dataset_list_of_significantly_p_0_05_up-_and_down-regulated_genes_The_data_were_ordered_on_the_base_of_the_PVal_FDR_Adjusted_column
Caption: between the two data-sets, we restricted the analysis to those genes that reached a log**2**  Additional file 2DBTRG_datasets of differentially expressed genes. File contain the complete list of differentially expressed genes identified by MAANOVA  Click here for file
Genes (106): ADK AREG ATF3 BCL2L13 BIRC5 CALB1 CAST CCNA2 CDC45 CDH2 CDH4 CDKN1A CES2 CNR1 CPSF4 CXCL8 DDB2 DDIT3 DTYMK DUSP5 EDIL3 EGR1 EGR2 EGR3 ERRFI1 ESM1 FDXR FEN1 FERMT1 FUCA1 GADD45A GEM GRN GSDME H1-0 H2AZ1 H2BC5 HMGA1 HMGB1 ID1 IFI16 JAG1 KIF2C KLF10 KLF5 KPNA2 LDHA LOXL2 LY96 MAGED1 MAMLD1 MAP3K14 MCL1 MCM2 MCM3 MCM7 MMP1 MMP10 MTREX MYC NKX2-5 NUSAP1 PBK PCLAF PHLDA2 PLOD2 PPA2 PPIF PPP1R15A PRC1 PRNP PRODH PXDN RBM3 RGS2 RRM1 RRM2 RWDD2B SAT1 SERTAD1 SLBP SLCO1B3 SOX3 SPOCK1 SRSF2 STMN1 TFDP1 TFRC TGFBI TK1 TM7SF2 TOPORS TP53INP1 TRA2B TRIAP1 TRIB3 TRIM26 TSPAN8 TXNIP TYMS UBE2C UBE2T UHRF1 USP1 YARS1 ZWINT
